Gene lists read by software from the paper's tables and supplementary files (Rummagene). Names were converted to human gene symbols, whatever the organism studied; row order is not kept.

Genes (8): CYP19A1, CLOCK, GAPDH, PER2, AR, BMAL1, MTNR1B, MTNR1A
Column: fendo-16-1528518.nxml-Table_1-Gene

Genes (7): CYP1A1, NR3C1, PGR, IGF1R, CYP19A1, MDM2, AR
Column: fendo-16-1528518.nxml-Table_2-Targets

Paper: PMC12361247
